Paper: PMC10512508
Gene lists read by software from the paper's tables and supplementary files (Rummagene). Names were converted to human gene symbols, whatever the organism studied; row order is not kept.

Column: 12014_2023_9429_MOESM1_ESM.xlsx-Table_S2-Unnamed_1
Caption: The final **1**  Additional file 1: Table S1. Studies analyzed in this systematic review. Table S2. Summary of the biomarker candidates identified across different studies. Table S3. Functional-enrichment analysis of type 1 diabetes biomarker candidates
Genes (193): A1BG, ACY1, ADAMTS13, ADAMTSL2, AGRN, AHSG, AKAP12, ALCAM, AMBP, ANG, ANK2, ANLN, ANXA1, AOC3, APMAP, APOA1, APOA2, APOA4, APOB, APOC1, APOC2, APOC3, APOC4, APOD, APOE, APOH, APOL1, APOM, ATRN, AZGP1, B2M, BAZ2B, BCHE, BPIFC, BTD, C1QB, C1QC, C1R, C1S, C2, C3, C4A, C4B, C4BPA, C4BPB, C5, C6, C7, C8A, C8B, C8G, C9, CA2, CBR1, CCN5, CD40LG, CDC73, CDH2, CETP, CFB, CFHR2, CFHR5, CHAD, CMTR1, CNDP1, CNTN1, COL18A1, COL1A1, COL1A2, COMP, CPB2, CPN2, CPT1A, CR2, CRISP2, CRP, CTSL, CYP21A2, DSC2, DSC3, EBNA1BP2, ECM1, EFEMP1, ENPP2, ERVMER34-1, ESD, EXOC3, F13A1, F13B, F5, FABP4, FAM20C, FBF1, FBLN1, FCGBP, FCGR3B, FCN3, FETUB, FN1, GOT1, GPX3, GREM1, HABP2, HGFAC, HLA-B, HSPG2, IDH1, IGF1, IGFBP2, IGFBP3, ITIH1, ITIH2, ITIH3, ITIH4, KLKB1, KNG1, KRT1, LAMP1, LAMP2, LBP, LDHB, LGALS3BP, LILRA3, LRG1, LRP1, LUM, MARCO, MBL2, MEGF8, MLH1, MMP2, MRC1, MRS2, NCAM1, NID1, OFD1, OMD, PA2G4, PDGFRB, PI16, PLG, PLXNB2, PON1, POSTN, PPBP, PRDX1, PRG4, PROZ, PSMA2, PSMB1, PSMB4, PTAR1, PTGDS, PTPRF, PTPRZ1, PVR, PZP, QSOX1, RBM34, RRAGC, RXRG, SAA1, SAA4, SBSN, SELENOP, SELL, SEMG2, SERPINA10, SERPINA3, SERPINA7, SERPINC1, SERPINF1, SERPINF2, SGPL1, SHBG, SNAI3, SNX29, SYNJ1, TALDO1, THBS1, THBS4, THRB, TNIP1, TNXB, TPM1, TPM4, VASH2, VASN, VCAM1, VTN, VWF, XPNPEP1, ZBED1
